Paper: PMC11087554
Source: Rummagene, which extracts columns of genes from supplementary tables. Genes are given as human symbols even where the study used another organism, and not in the table's order.

Column: 41467_2024_47692_MOESM8_ESM.xlsx-Fig_5d-Unnamed_0
Genes (5): IL9, IL18, IL10, TNF, IL22

Column: 41467_2024_47692_MOESM8_ESM.xlsx-Fig_S10a-Unnamed_0; 41467_2024_47692_MOESM8_ESM.xlsx-Fig_S10b-Unnamed_0; 41467_2024_47692_MOESM8_ESM.xlsx-Fig_S11a-Unnamed_0
Genes (12): IL9, IL6, IL13, IL4, IL18, IL10, TNF, IL5, IL22, IL17A, IL2, IL27
